Paper: PMC11629987
Source: Rummagene, which extracts columns of genes from supplementary tables. Genes are given as human symbols even where the study used another organism, and not in the table's order.

Column: cvae181.nxml-Table_1-Gene
Genes (12): CGA, COL28A1, ERBB3, HSPA2, L1CAM, MZB1, NRXN3, NUDT10, PCDH7, SLAMF7, SLITRK2, WFDC1

Column: cvae181_supplementary_data.docx-1-GENE_NAME
Genes (27): COL28A1, COL9A3, DRP2, DUSP2, ERBB3, GRIK3, HSPA2, ITGB8, KCNG1, KCNH8, L1CAM, LRRTM1, MPZ, NRXN1, NRXN3, PCSK2, PLP1, PMP2, S100B, SHISA9, SLC5A7, SLITRK2, SORCS1, TMEM151A, TSPAN11, TTC22, XKR4

Column: cvae181_supplementary_data.docx-2-GENE_NAME
Genes (23): ADAM19, ADRA1A, BDH1, CCR2, CGA, CORO2A, CYSLTR1, ELOVL2, IGF2, KCNK13, MUC6, MZB1, NUDT10, PCDH7, PRKCB, PRODH, RHCG, RHEX, SLAMF7, SLC24A4, TMEM132C, WDR62, WFDC1
